Paper: PMC11213875 (part 1 of 2)
Gene lists read by software from the paper's tables and supplementary files (Rummagene). Names were converted to human gene symbols, whatever the organism studied; row order is not kept.

Column: 42003_2024_6478_MOESM1_ESM.pdf-1-IFI27
Genes (32): HLA-G CISD1 SPATS2L CLTRN MDK GSTA1 HSPA1B TNFAIP6 SMIM24 IGFBP3 FABP7 PDK4 GC VCAM1 HSPA1A HSPB8 HLA-DRB1 CEBPD GSTP1 KLF6 NAT8 EGR1 TMEM176B NNMT AQP1 MGST3 RETREG1 UBD SLC17A3 TNFSF10 NPR3 SLC3A1

Column: 42003_2024_6478_MOESM3_ESM.xlsx-S2_DGE_FC_cluster_vs_rest-40
Genes (100): IGSF6 TMEM176B SERPING1 HLA-DMB HLA-DQA1 GRN C1QC AKR1B1 MSR1 CSF1R C1QB LST1 CREG1 APOC1 LTC4S PYCARD CFD PLD3 CPVL HLA-DQB1 MFSD1 CALHM6 TUBA1B APOE TBXAS1 NPC2 C3AR1 CTSD KCTD12 MS4A6A LIPA SLCO2B1 CD63 MS4A7 SELENOP CD163 CD74 TGFBI BLVRB GLUL VSIG4 C1orf162 CXCL12 FCGR3A CTSC C1QA RNASE6 LGMN CTSS RNF130 CTSL FGL2 HLA-DRB5 CTSZ PLTP CD14 PILRA HLA-DRA CYBA LILRB4 HLA-DRB1 CYBB RNASET2 F13A1 HMOX1 FCGR1A IGF1 TNFSF13B FOLR2 MS4A4A TYROBP RGS10 CST3 FCGRT HLA-DMA NAGK FCER1G TREM2 MRC1 LAIR1 OTOA CTSB FTL FCGR2A AIF1 ASAH1 RNASE1 PSAP CCL3 GPR34 CD68 FUCA1 HLA-DPA1 DAB2 SLC40A1 HLA-DPB1 LY86 LY96 MAFB STAB1

Column: 42003_2024_6478_MOESM3_ESM.xlsx-S2_DGE_FC_cluster_vs_rest-37
Genes (100): COXFA4L3 GLUL CD14 AIF1 HLA-DPA1 PYCARD CTSH S100A11 HLA-DMA C1QB RNASE6 IL1B APOE APOC1 C1QC CTSB PKIB OLR1 CD68 HLA-DQB1 ARPC1B LGALS9 CPVL MS4A7 PLEK MNDA COTL1 CSTA FTL HLA-DRB5 PLAUR BASP1 BRI3 IER3 ZFAND5 CCL3 LST1 CCL17 RNF130 PSAP LY86 IFI30 C1orf162 LAPTM5 CYRIB HLA-DPB1 AREG LGALS3 NFKBIA GRN SAT1 TREM2 RHOG CD74 C1QA TGFBI YBX1 CAPG FTH1 SERPINF1 NCF2 BCL2A1 FCER1A IL18 CALHM6 CTSS GPR183 KCTD12 CSF2RA ACTB CTSZ HLA-DRB1 CTSD HLA-DQA1 C3 CXCL2 RNASET2 TUBA1B RGS10 RAB31 SPI1 MS4A6A FCER1G HLA-DRA LYZ TYMP TYROBP CXCL16 TNFSF13B NPC2 HMOX1 PHACTR1 HLA-DMB CST3 MAFB FCGR3A C1orf54 CNPY3 IGSF6 ERI1

Column: 42003_2024_6478_MOESM3_ESM.xlsx-S2_DGE_FC_cluster_vs_rest-22
Genes (97): TCEA3 IGFBP3 NNMT EGR1 SLC3A1 DAB2 SLC22A2 CEBPD CES2 CLTRN ENO1 NAT8 CKB RHOB ZNF395 FXYD2 ALDH1A1 LDHA SPINT2 CA12 TPI1 COXFA4L2 CYB5A CA9 CRYAB ANGPTL4 OCIAD2 ERBB3 CCND1 CUBN SPATS2L CCDC146 PFKP PKM FBXO17 CCL2 LY6E CLU GAL3ST1 TXN BNIP3 PLIN2 TPM1 KRT8 TNFAIP6 AKR1C3 ERRFI1 VEGFA ATP1B1 EDN1 SEC61G ECH1 KRT18 TMEM176A RARRES2 MT-ND3 NPR3 SLC6A8 ADIRF GALNT14 HCFC1R1 HINT1 LGALS2 TMEM37 PRDX4 SERPINA1 NDUFC1 MGST1 FABP7 IMPA2 RNASET2 CXCL14 IRX3 RETREG1 PGK1 HILPDA TMEM91 SLC17A3 EGLN3 NUPR1 KLF6 ACSM2B TMEM176B ACSM2A NDRG1 GSTA1 ADSS1 S100A10 PDK4 CNDP2 C19orf33 S100A13 GAPDH CD24 AOC1 HIPK2 ANXA4

Column: 42003_2024_6478_MOESM3_ESM.xlsx-S2_DGE_FC_cluster_vs_rest-27
Genes (94): PHPT1 CD24 RNASET2 HINT1 ACAA2 ANGPTL4 HMGN3 ENO1 GAPDH SERPINA1 PFKP S100A13 MT3 CP OCIAD2 CISD1 TMEM91 BBOX1 HILPDA SEC61G PRELID1 UBD NDRG1 NPM1 KRT8 EGLN3 CA9 RPLP0 VEGFA BNIP3L TNFRSF12A HCFC1R1 MT-ND3 NMB VDAC1 CKB COXFA4L2 HSPB8 LDHA CXCL14 TCEA3 SPINT2 PKM ACSM2A TPM1 YBX3 MIF VIM ANXA4 EEF1A1 NUPR1 TNIP1 TMEM176B CLU CYB5A GSTA1 SLC17A3 UQCRQ MGST1 NDUFC1 PLAAT3 RARRES2 PDK4 C12orf75 C19orf33 ADSS1 PGK1 S100A10 METTL26 FXYD2 SPATS2L MPC2 CNDP2 TMEM176A ACSM2B CRYAB ATP1B1 PGAM1 RACK1 CCND1 EGR1 PLIN2 BNIP3 FABP7 PPDPF CCDC146 PDLIM1 NOL3 NNMT CHCHD10 FHL1 KRT18 TPI1 DEPP1

Column: 42003_2024_6478_MOESM3_ESM.xlsx-S2_DGE_FC_cluster_vs_rest-28
Genes (95): RGCC HTRA1 CD59 HSPG2 TIMP3 FCN3 LDB2 GIMAP7 RAMP2 ECSCR AQP1 IGFBP4 PLPP1 SPTBN1 PLVAP APP PODXL NOTCH4 ADGRL4 VAMP5 ICAM2 LAMA4 IFITM2 CAVIN2 RNASE1 CLDN5 IGFBP7 RAB13 PLPP3 CLEC14A S100A16 CRIP2 TM4SF1 PRSS23 EGFL7 COL4A2 IGFBP3 IFI27 ID1 ANXA2 SEC14L1 HYAL2 FAM167B PLXND1 CCDC85B SPRY1 IFITM3 ESAM FLT1 EDNRB UACA INSR TMEM255B VIM SH3BP5 TSC22D1 NHERF2 TMEM204 KDR SPARC HES1 ARHGAP29 DIPK2B TM4SF18 SPARCL1 VWF COL4A1 GRB10 ESM1 ENG VWA1 FSCN1 CD93 TNFRSF4 RAMP3 GNG11 CCND1 FKBP1A NPDC1 MGP CAVIN1 A2M CD34 PECAM1 EPAS1 TMEM88 CAVIN3 ID3 RBP7 TCF4 ANGPT2 TP53I11 GSN MARCKSL1 EMP1

Column: 42003_2024_6478_MOESM3_ESM.xlsx-S2_DGE_FC_cluster_vs_rest-4
Genes (100): FGL2 C1QC FOSB KLF6 HLA-DMA C3 CD83 ICAM1 KDM6B TNF NFKBIA CXCL2 LYZ CYBB AIF1 ADA2 CD14 CTSZ FCGR2A PSAP SAT1 CTSD C1QA NR4A3 RAB31 CD74 TYROBP RGS10 NFKBID FCER1G CCL3L1 ATF3 NPC2 HLA-DQB1 CXCL3 C1QB PPP1R15A LST1 PLXDC2 HBEGF SGK1 OLR1 HLA-DQA1 NLRP3 REL PTGS2 CALHM6 HLA-DMB MS4A6A NR4A2 RNASE6 NFKBIZ GADD45B FCGR3A CXCL10 APOC1 CEBPB CXCL8 CXCL16 MS4A7 COXFA4L3 IL1B TNFAIP3 MAFB CEBPD ABL2 MARCKS C1orf162 CCL20 CCL4 KCTD12 CCL3 SOD2 CCL4L2 SELENOP GRN CD68 HLA-DPB1 EIF4E NAMPT C5AR1 SLC1A3 HLA-DPA1 HLA-DRB1 HLA-DRA CTSB CST3 CFD PHACTR1 NFKB1 BCL2A1 IER3 PLEK TREM2 CTSS GPR183 APOE GLUL PLAUR CSF1R

Column: 42003_2024_6478_MOESM3_ESM.xlsx-S2_DGE_FC_cluster_vs_rest-31
Genes (96): CD7 NCOR2 GZMK RGS1 DNAJA1 CACYBP APOBEC3G SLC38A1 HMGB2 HSPA1B CXCL13 SIT1 CD8A DUSP2 RGS2 RNF19A NKG7 VCAM1 CLEC2D CCL4 CHORDC1 PRRC2C RHOH DDX24 SMC4 CST7 CREM TSPYL2 PTPN7 HSPA1A CNOT6L LYST CEMIP2 SYTL3 ZNF331 CDKN1B AHI1 RUNX3 YPEL5 PMAIP1 SRSF7 IFNG CMC1 CD27 UBE2S TNFRSF9 HSPD1 ELF1 SUB1 CLEC2B CBLB RAB27A ARID4B CD8B IL2RG GPBP1 STK17B HNRNPLL KMT2E LIMD2 CRTAM CD2 BCL11B ITGA4 ACAP1 STK4 ETS1 TOX HCST PTPRC ZFP36L2 HSPH1 PPP1R2 FAM3C CD3E CXCR4 TSHZ2 SLA CD3D DUSP4 NSD3 BATF CLDND1 GZMA HAVCR2 FNBP1 CD3G PRDM1 CCL5 DNAJB1 SNAP47 HSP90AA1 TRAT1 TTN RESF1 BIRC3

Column: 42003_2024_6478_MOESM3_ESM.xlsx-S2_DGE_FC_cluster_vs_rest-30
Genes (100): APOE CTSZ CST3 C1QA CCL3 S100A11 CAPG HLA-DMA MSR1 MFSD1 AIF1 GPR183 S100A4 TREM2 LY86 CD63 LAPTM5 HLA-DRB1 MS4A6A SAT1 ERI1 LGALS3 HLA-DRA CSTB APOC1 ASAH1 RNASE6 RNASET2 GCHFR VSIG4 S100A8 CXCL8 C1QC PYCARD NUPR1 C3 FCGRT CD14 FCER1G LYZ MARCKS GLUL OLR1 C1QB ACP5 LGALS1 CYBA SPI1 TYROBP HLA-DRB5 FCGR2A GRN CTSB MAFB CSTA TYMP HMOX1 CD68 NPC2 LST1 IGSF6 HLA-DQB1 MS4A4A S100A9 SERPINF1 FTL IER3 FABP5 CREG1 HLA-DMB FCGR1A C1orf162 CCL20 MARCO GPNMB EMP3 CTSD CXCL3 CXCL2 PLD3 HLA-DPA1 FTH1 HLA-DQA1 LGMN BRI3 FCGR3A TGFBI CPVL CTSL TSPO CFD HLA-DPB1 LILRB4 MS4A7 CALHM6 CD74 LIPA CTSS PSAP CXCL16

Column: 42003_2024_6478_MOESM3_ESM.xlsx-S2_DGE_FC_cluster_vs_rest-42
Genes (96): RPS2 FAM177A1 IL32 RPLP2 IDS TENT5C CD3E GZMM SH3BGRL3 PDE4B PPP2R5C HNRNPUL1 SPOCK2 IKZF1 GZMH ZFP36L2 ARL4C S100A4 RPS15A RPL38 ACAP1 NCOR2 RORA IL7R RPL18A BCL11B PLP2 GPR171 CD44 RPS25 RHOH PTPRC RPS14 RPL30 RPS27A DUSP2 RPL27 RNF125 RPS12 RPL36 LTB CXCR4 CRYBG1 CORO1A CD3D CD52 RPS18 AAK1 SMCHD1 STK17A RPS29 BTG1 TUBA4A CNOT6L RUNX3 AKNA CD3G CD48 RPL32 RPL28 RPL27A SOCS1 STK4 RPS3 EML4 RPL13 RPL10 LYAR RPL41 TSC22D3 LEPROTL1 RPL13A EMB HCST RPS16 CYTIP KLRB1 RPS19 FYN CCL5 RPSA RPS27 ISG20 PIK3R1 RPL23A RPS21 TCF7 RPL14 RPS10 LCK RAC2 RCAN3 ANXA1 CCR7 CD2 RPL39

Column: 42003_2024_6478_MOESM3_ESM.xlsx-S2_DGE_FC_cluster_vs_rest-39
Genes (96): GZMH CXCR4 CD52 CLIC3 SYTL3 GNLY LEPROTL1 STK17A ITM2C ARHGAP9 CD96 CD247 ID2 ACAP1 CCL4 AUTS2 TUBA4A CYTIP PIK3R1 EML4 RPS27 KLRC1 CKLF NKG7 KLRB1 CD160 LPIN1 PRMT9 GZMA CMC1 KRT86 ADGRE5 IL2RB CLEC2B HOPX LCP1 PDE4B KLRD1 LSP1 HCST FOSL2 CCL4L2 EVL NR4A2 ZFP36 CEMIP2 IKZF3 STK17B KRT81 ZNF683 RAC2 RPS26 RPS29 XCL2 SRGN TMIGD2 FAM177A1 RNF125 ZFP36L2 ZNF331 BTG1 CCNH B3GNT7 FYN PLP2 KLRC2 APOBEC3G REL ALOX5AP MAFF VPS37B CD48 XCL1 CD7 FCRL6 LYAR NCR3 LDLRAD4 TNFRSF18 CD69 GZMM SOCS1 STK4 AREG RGCC PTPRC MAPK1 GNPTAB CCL5 IL2RG MATK CHST12 ARF6 CTSW DUSP2 SEMA4D

Column: 42003_2024_6478_MOESM3_ESM.xlsx-S2_DGE_FC_cluster_vs_rest-1
Genes (99): PLVAP ADGRL4 RBP7 NOTCH4 CD59 SEC14L1 OAZ2 VAMP5 TMEM204 A2M FCN3 TGFBR2 EGFL7 MGST2 DEPP1 ITGB1 APOLD1 ESM1 F8 TM4SF1 HSPG2 KDR VWA1 ARHGAP29 IFITM2 ENPP2 TSPAN7 RNASE1 PECAM1 CLEC14A VIM VWF HES1 CD34 GNG11 GJA1 EDNRB IGFBP3 LDB2 ADGRF5 PDGFD ECSCR EMP2 EPAS1 SPRY1 STOM APP TM4SF18 BTNL9 CAVIN2 SEC62 CLDN5 FAM167B TIMP3 PLPP1 COX7A1 RGCC SPTBN1 IGFBP7 PLPP3 UACA MMRN2 RAMP2 TMEM88 ID3 ID1 CRIP2 PRSS23 TCF4 ESAM TSC22D1 FLT1 SPARC INSR CX3CL1 TNFRSF4 IFITM3 CAV1 INHBB SPARCL1 NPDC1 IFI27 RAMP3 PODXL UNC5B STC1 GSN TGM2 ENG EFNB2 MGP PTPRB EFNA1 KCNE3 NHERF2 GRB10 EVA1B ANGPT2 GIMAP7

Column: 42003_2024_6478_MOESM3_ESM.xlsx-S2_DGE_FC_cluster_vs_rest-0
Genes (100): SEC14L1 PLXND1 IGFBP4 GSN CA4 ANGPT2 TIMP3 ITGB1 EMP2 FKBP1A LAMA4 ADGRL4 FAM167B ICAM2 APP GIMAP7 PRSS23 ESAM EPAS1 SPTBN1 FCN3 EVA1B HSPG2 RBP7 PODXL CALCRL RAB13 EGFL7 CDH13 NOTCH4 THY1 CAVIN2 SPARC ENG PLPP1 CRIP2 VWA1 RNASE1 VWF SPRY1 PLPP3 ROBO4 APOLD1 ID3 PECAM1 ECSCR GNG11 HES1 CLEC14A NHERF2 EDNRB NPDC1 CD34 COL4A1 ARHGAP29 DIPK2B TSC22D1 RGCC MGST2 KCNE3 APLNR INSR TM4SF18 SH3BP5 CDH5 S100A16 NFIB CA2 GRB10 TCF4 SPARCL1 RAMP2 VAMP5 FLT1 CCDC85B PLVAP TMEM233 TMEM204 MARCKSL1 TP53I11 IFITM2 IFITM3 COL4A2 AQP1 SLCO2A1 TMEM88 RAMP3 IFI27 ESM1 KDR IGFBP5 PCDH17 LDB2 HYAL2 HTRA1 A2M CLDN5 COL15A1 IGFBP7 MGP

Column: 42003_2024_6478_MOESM3_ESM.xlsx-S2_DGE_FC_cluster_vs_rest-15
Genes (98): LRRFIP1 TKT SOD2 RILPL2 APOBEC3A CUX1 TYROBP SLC11A1 CEBPB CDKN1C LYPD2 S100A6 TNF PSAP NAP1L1 S100A4 PYCARD PAG1 PILRA MTSS1 PLAUR POU2F2 C5AR1 CD48 SAT1 SPN FTH1 FGR MTPN C19orf38 ITGAX TIMP1 AIF1 C1orf162 SERPINA1 SPI1 CST3 NAMPT CALHM6 NFKBIA BCL2A1 CFP BID EVI2B TNFSF13B TESC ZEB2 TYMP CSTA SERP1 NFKBIZ FCER1G ADGRE2 MS4A7 LILRB2 IFITM2 LST1 STXBP2 IRAK3 G0S2 PTPRE SAMSN1 LYN PABPC1 ZNF703 WARS1 ABHD5 H3-3A CD55 MAFB BRI3 ITGB2 IL1B CYBB MPEG1 FCN1 CTSS FGL2 LILRA5 TCF7L2 VSIR SLC43A2 TNFRSF1B FCGR3A ZFAND5 IFI30 CFD EMP3 PLAC8 S100A9 COTL1 ASAH1 AP1S2 NCF2 NR4A1 EREG VASP HCK

Column: 42003_2024_6478_MOESM3_ESM.xlsx-S2_DGE_FC_cluster_vs_rest-11
Genes (99): EBF1 TINAGL1 ISYNA1 IFITM2 FRZB OLFML2A RASD1 PLN SLIT3 CALD1 GUCY1A1 ECRG4 ADGRA2 THY1 REN COL6A2 MYL9 MYLK TIMP1 JUN PGF JAG1 COL1A1 MAP1B COX4I2 COX7A1 TAGLN MCAM PHLDA1 COXFA4L2 STEAP4 H2AJ ADIRF ITM2C PLAC9 EPAS1 RBP1 LHFPL6 FABP5 EPS8 HIGD1B SOD3 COL1A2 TPPP3 PMEPA1 SEPTIN4 FILIP1L CCDC102B SELENOM IFITM3 PDGFRB GSTM3 MGP ADAMTS1 PTMS CSPG4 CRISPLD2 COL4A2 IGFBP7 MYO1B MEF2C LGALS3BP SPARC ITGB1 KANK2 ARHGEF17 CCL2 SEPTIN7 CD36 COL18A1 CYGB A2M ITGA1 LGALS1 KCNJ8 COL3A1 ACTA2 PPP1R14A TIMP3 NR2F2 FABP4 OAZ2 MFGE8 RGS5 SERPING1 RGS16 CPE TPM1 C11orf96 NOTCH3 GJA4 BGN FXYD6 TNS1 ID3 FOS CSRP2 MT2A TPM2

Column: 42003_2024_6478_MOESM3_ESM.xlsx-S2_DGE_FC_cluster_vs_rest-14
Genes (87): DNAAF1 KDELR2 PRDX4 OSTC DNAJB9 RPL22L1 UBE2J1 RAB30 DERL3 JUN HSPA1A SDC1 PDIA6 JSRP1 VOPP1 ERGIC3 NOPCHAP1 TMED2 TRADD SEC61B SELENOK MEI1 TMED9 SSR4 SPCS2 CD38 GNG7 MZB1 CREB3L2 SLAMF7 SPAG4 RABAC1 EEF1B2 PLPP5 A1BG TMEM156 SPATS2 ERLEC1 ANKRD28 TMEM258 SDF2L1 SERP1 HSP90B1 CD79A CPNE5 SELENOS FOSB ZNF706 SSR2 KDELR1 ERN1 KRT10 CD27 HM13 SSR3 ISG20 CRELD2 SPCS1 CYBA HSPA1B IGF1 MANF BIRC3 FKBP2 JCHAIN ANKRD37 NUCB2 DNAJB1 SEC11C SPCS3 RRBP1 YIPF2 FKBP11 ITM2C TXNDC11 SRM MYDGF HERPUD1 PIM2 ATF4 XBP1 LMAN1 KLF6 TRAM1 EHMT1 KLF13 RASGRP3

Column: 42003_2024_6478_MOESM3_ESM.xlsx-S2_DGE_FC_cluster_vs_rest-9
Genes (98): SMYD3 AREG LAPTM4A ALOX5 RHOBTB3 ADRB2 TNFRSF12A MS4A2 BATF BTG2 RHOH CD9 ANXA1 GADD45B VIM TPST2 CLU RGS2 ALOX5AP HPGDS FCER1A LMNA NOP53 SYAP1 DUSP6 FOXP1 RGS13 FCER1G GPR65 CD33 EIF3D NR4A1 CD44 ZFP36 SDCBP CD83 TESC AKAP13 FTH1 SAMSN1 FOSB RGS1 EGR1 GLUL TPSB2 FOS NFKBIZ WASHC1 SRGN TPSAB1 DDX5 CDKN1A TENT5A LIF CNRIP1 CPA3 CSF1 GATA2 BIRC3 LMO4 PTGS2 VWA5A SERTAD1 SLC26A2 TSC22D3 CD82 IL33R HS3ST1 CTSG KIT NFKBIA MAOB STX3 IER2 LAT CPM H3-3B IL18R1 CKLF RHEX LTC4S CD69 HPGD CD63 STMN1 PPP1R15A GMPR ID2 PLIN2 SELENOK PTGS1 CAPG ANKRD28 SQSTM1 SGK1 SRSF5 SMIM3 FXYD5

Column: 42003_2024_6478_MOESM3_ESM.xlsx-S2_DGE_FC_cluster_vs_rest-18
Genes (100): SPARC NOTCH4 LAMB1 NID2 ECSCR CD93 TNFRSF4 GSN PGF HSPG2 RGS3 ACTG1 PTP4A3 LXN HES1 TP53I11 CD99 CAVIN3 MGLL EFNA1 DTNBP1 VWF EMP1 ANXA2 ESM1 SMAD1 CRIP2 ROBO4 GNG11 VWA1 ADGRL4 S100A10 PECAM1 CALM1 ESAM CAVIN1 CMTM3 FSCN1 APLP2 TNFSF10 PCDH12 AQP1 SPRY1 RAB13 CLEC14A HOMER3 ANGPTL2 CLDN5 COL15A1 TCF4 CD34 APOD PLXND1 PXDN COL18A1 MMP2 MARCKSL1 TMEM233 UNC5B NPDC1 EFCAB14 DIPK2B ANGPT2 LY6H LGALS1 TUBA1A C1orf54 RAMP2 MCAM LAMA4 GNAI2 GPIHBP1 INHBB CCDC85B IGFBP4 CTHRC1 FILIP1 FKBP1A COL4A1 S100A16 PRSS2 EGFL7 CHST1 PLVAP SERPINE1 SERPINH1 INSR ICAM2 COL4A2 TIPE1 SMTN VSIR ITGB1 PRMT1 CAV1 LOX SPARCL1 VIM ADM NFIB

Column: 42003_2024_6478_MOESM3_ESM.xlsx-S2_DGE_FC_cluster_vs_rest-3
Genes (89): RASGRP3 DNAAF1 ADGRG5 JCHAIN TMEM258 CD27 ERLEC1 FKBP11 SELENOS PLPP5 KDELR1 PLP2 JSRP1 ANKRD37 SEC11C BIRC3 SPCS3 NUCB2 ANKRD28 SRM POU2F2 GGCX CREB3L2 NFKBIA CD79A ST6GAL1 KLF13 ATF4 GMPPB CRELD2 MYDGF SERP1 SPAG4 H2AC8 PRDX4 SPCS2 KDELR2 PIM2 PDIA4 GNG7 SPATS2 IFNAR2 ST6GALNAC4 PDK1 HM13 GYPC SDC1 SEC61B MTERF4 UBE2J1 PELI1 SDF2L1 MANF ERGIC3 ORMDL3 SEL1L ZFAND2A TXNDC15 LMAN1 NCLN SELENOM HSPA1A FKBP2 COBLL1 RBM33 SSR3 RPN1 IGF1 SLC1A4 TMEM59 ITM2C SEC61G SELENOK SSR4 LMAN2 XBP1 NOPCHAP1 HSP90B1 RPL22L1 DERL3 SLAMF7 MZB1 MEI1 HDLBP HERPUD1 SPCS1 ERN1 PIK3CG ISG20

Column: 42003_2024_6478_MOESM3_ESM.xlsx-S2_DGE_FC_cluster_vs_rest-24
Genes (99): ADIRF PMP22 HSPG2 IGFBP4 COL3A1 COX7A1 VIM PDLIM1 S100A16 CCL21 ADGRL4 CLEC14A HTRA1 CPE MPZL2 HES1 DNASE1L3 CCL14 PROCR PRCP NNMT PLAT PTPRB LTC4S NOSTRIN MYL12A PRSS23 ID1 CD59 CCN2 GNG11 LDB2 TFPI RAMP3 SELP CRIM1 ACKR1 GPM6A PPIC SH3BP5 TGM2 NFIB FAM167B EGFL7 ITGA6 COL8A1 CLU IFI27 ID3 TM4SF1 GIMAP7 RAMP2 ECSCR SPRY1 CAV1 FKBP1A MYL12B NR2F2 DUSP23 ANXA2 DIPK2B MMRN2 CAVIN1 ENG FBLN2 PECAM1 TGFBR2 TIMP3 VAMP5 HEG1 SNCG S100A6 ESAM MALL SPARCL1 PALMD NPDC1 IFITM3 MARCKS JAM2 IL33 PTGDS VWF CD151 TFF3 ADAM15 S100A10 APP RNASE1 TIMP1 IFITM2 GSN CRIP2 FN1 LIMS2 CAVIN2 SLCO2A1 HYAL2 IGFBP7

Column: 42003_2024_6478_MOESM3_ESM.xlsx-S2_DGE_FC_cluster_vs_rest-13
Genes (99): CD27 CCNA2 BATF RAN CCDC34 TOP2A DEK CDKN3 STMN1 CKS2 LSM2 CENPN HMGN2 BIRC5 RRM2 DNAJC9 RUNX3 H2AX SNRPG DUT CBX5 DNMT1 NUDT1 PSMB9 HMGB1 JPT1 CENPM PFN1 COX8A TUBA1B ANP32E NCOR2 RANBP1 CFL1 SIVA1 IFI27L2 SUB1 CDK2AP2 GZMK MKI67 PHF19 TUBB CENPU PCLAF CKS1B CCDC167 SMC3 CARHSP1 TYMS H2AZ2 ANP32B PLP2 DTYMK CALM3 SNRPB PTMA MXD3 CENPF CD3D IFT25 UBE2C TPX2 MZT2A CXCL13 SMC4 HMGN1 MZT2B DUSP4 HMGB2 PTTG1 CENPW BAX H2AZ1 ASPM RPA3 ATAD2 GZMA NUCKS1 HELLS SNRPD1 RAC2 SNRPF PMAIP1 MAD2L1 SKA2 CLSPN SMC2 TMPO CRIP1 CDK1 CORO1A PCNA H4C3 ACTB CD2 UBE2S NUSAP1 TK1 FABP5

Column: 42003_2024_6478_MOESM3_ESM.xlsx-S2_DGE_FC_cluster_vs_rest-6
Genes (100): COXFA4L2 NTRK3 PDLIM1 ECRG4 DSTN LMOD1 NR4A1 CCL2 TPPP3 PPP1R14A ANGPT2 COL1A1 HES4 CRIP1 PTN NEXN RGS5 GUCY1A1 LHFPL6 SLC7A2 GJA4 PDGFRB NR2F2 MT1E TIMP3 ISYNA1 GADD45B ADGRA2 FILIP1L PALLD TAGLN REN MT2A RGS16 CNN1 MYH11 PLN CALD1 IFITM3 BCAM SOD3 CSRP1 FOS COL14A1 RERGL JUN MGP NOTCH3 IGFBP5 ID3 CAV2 SEPTIN7 PTP4A3 BGN SNCG SELENOM CAVIN1 IGFBP7 HCFC1R1 CD9 FXYD1 MT1M TIMP1 KANK2 ID1 PLAC9 COL1A2 C11orf96 CAV1 CALM2 COX4I2 PHLDA1 JAG1 CAVIN3 ADIRF MCAM FRZB ADAMTS1 ACTA2 CSRP2 MYLK TPM2 CEBPD TSC22D1 MT1A MFGE8 EPAS1 FOSB HIGD1B SPARCL1 SLIT3 TPM1 CRIP2 MAP1B LGALS1 CRISPLD2 PGF TINAGL1 MYL9 COL18A1

Column: 42003_2024_6478_MOESM3_ESM.xlsx-S2_DGE_FC_cluster_vs_rest-41
Genes (98): FGFBP2 GNG2 FYN PFN1 LYAR IL2RG ADGRG1 XCL2 ID2 FKBP11 HCST ITGB2 CEP78 PTPN12 C1orf21 GZMB RAC2 CMC1 SYTL3 KLF3 PRF1 CD52 PLAAT4 FCRL6 ARL4C PTGDS PPP2R5C AKNA RNF125 GZMM SRGN FOSL2 ITGAL RPS26 GPR65 PAXX REL HOPX MYL12A GZMA S100B RBM39 NCR3 IKZF1 CD47 TGFB1 PLAC8 IL2RB HBA1 C12orf75 S1PR5 EFHD2 GZMH IFITM2 MAPK1 RUNX3 BIN2 AREG CX3CR1 FCGR3A KLRB1 SPON2 CLIC3 TLE5 METRNL CST7 CD7 RAP1B NKG7 MBP GNLY SPN CD53 SELPLG IFITM1 CD247 CCL5 LITAF CTSW KLRF1 CD48 CEMIP2 PYHIN1 CYBA PTPN7 KLRD1 ISG20 DDIT4 DUSP2 CREM LAIR2 CCND3 CCL4 HBA2 MYOM2 VPS37B S100A4 ABHD17A

Column: 42003_2024_6478_MOESM3_ESM.xlsx-S2_DGE_FC_cluster_vs_rest-8
Genes (97): OLR1 CEBPB IL1RN CDKN1A CXCL8 CSTA S100A6 SLC25A37 EIF4E KDM6B CXCL3 MGAT1 SOD2 SAT1 ITGB2 C5AR1 PLEK NLRP3 HBEGF S100A8 CSF3R CCL20 TSPO FCN1 THBS1 CTSS NR4A3 RAB31 SAMSN1 RILPL2 MXD1 FTH1 EREG PLAUR ACSL1 STXBP2 PTPRE AIF1 TYMP COTL1 PPIF PABPC1 LYZ VCAN FPR1 ICAM1 LST1 TIMP1 MCL1 PHACTR1 AQP9 WARS1 CD300E FGR TNFRSF1B CXCL2 EHD1 LCP1 MPEG1 SLC2A3 NCF2 IL1B BASP1 LAPTM5 FCER1G MAT2A ATP2B1 AP1S2 CYBB NFKB1 NUP214 FGL2 NAMPT MAFB CLEC4E PPP1R15A S100A12 IER3 NFKBIZ CFP COXFA4L3 S100A9 PSAP MNDA TYROBP CD55 PTGS2 G0S2 TNFAIP3 SLC11A1 NFKBIA CD44 TNFAIP2 ITGAX HCK AREG BCL2A1

Column: 42003_2024_6478_MOESM3_ESM.xlsx-S2_DGE_FC_cluster_vs_rest-33
Genes (90): WDR74 RPS16 RPS12 RPL11 RPS23 CD69 RPS7 BLK RPL19 CD79A RPS3 ISG20 RPL34 IRF8 RPL3 IFT57 RPL10 SLC2A3 RPS6 RHOH RPS11 EEF1B2 POU2F2 RPS18 RPS17 RPL9 ARHGAP24 EZR RPS27 RPL7A RPL35A RPL18A CD52 BTG1 CD55 RPS10 RPS21 RPS2 RPS3A LY9 FAU GPR183 RPL13A SPIB RPS8 STAG3 CD83 RPL30 NOP53 FCMR RPL18 NFKBID CD79B RPS25 LAPTM5 PRKCB RPLP2 CXCR4 CD37 CCR7 RPL31 RPS5 RPS15A RPL5 RPL27A RPL27 RPL32 RPL8 SMCHD1 RPS29 RALGPS2 RPS20 RPS4X BANK1 LTB RPL39 RPSA NR4A2 BCL11A RPL37 RPL23A RPL21 LY86 TMEM243 RPL13 RPS27A MS4A1 RPL29 BIRC3 RPL10A

Column: 42003_2024_6478_MOESM3_ESM.xlsx-S2_DGE_FC_cluster_vs_rest-12
Genes (98): NFKBIZ FOXP1 PRNP CLU HSPA5 BTG2 CCL2 GRAP2 MAOB PLAUR CD44 SGK1 PLIN2 KIT MITF PTGS1 VIM FCER1G RGS13 RNF130 HNRNPA0 CPM DUSP6 FOS BATF BTK SERTAD1 LEO1 CD9 ADRB2 FCER1A CKLF ANKRD28 LTC4S MS4A2 CLIC1 HPGDS ALOX5AP SAMSN1 JUN VWA5A SELENOK TPSAB1 IL33R SYAP1 HS3ST1 CPA3 LIF PPP1R15A TENT5A CD82 SQSTM1 FXYD5 CD83 CTNNBL1 STMN1 EGR1 RHEX RAC2 RENBP DDX5 CNRIP1 CD69 GATA2 ALOX5 PTGS2 TPSB2 SDCBP SRGN LAT2 ANXA1 BIRC3 RGS1 DDIT4 HPGD LMO4 GPR65 AKAP13 ID2 NFKBIA NR4A1 RGS2 H3-3B LMNA AREG TSC22D3 GADD45B ASAH1 IER2 LAPTM4A SMYD3 GLUL CAPG EGR3 CD63 FOSB RHOH CTSG

Column: 42003_2024_6478_MOESM3_ESM.xlsx-S2_DGE_FC_cluster_vs_rest-21
Genes (99): CLEC11A VIM LTBP4 C1R TIMP3 COL5A1 COL6A2 NR2F2 TNC ISLR ACTN1 ADIRF LUM INHBA BGN GGT5 LGALS3BP EFEMP1 SEPTIN4 TPM2 DKK3 CSRP2 UACA AEBP1 COL5A2 RGS5 COL6A1 RGS16 NEXN CAVIN1 MYLK COL1A2 SPARC ACTA2 PRELP ECRG4 COL4A2 POSTN SDC2 SERPING1 FRZB TAGLN FN1 MYH11 TPM1 PDGFRB ITGA1 SLIT3 MYL9 COL1A1 LGALS1 MFGE8 CCDC80 GSN LHFPL6 CAVIN3 COL6A3 COX7A1 IGFBP7 FOS ITGB1 ASPN DSTN ADGRA2 IGFBP6 MCAM ID3 COL3A1 C7 NOTCH3 DCN C11orf96 GUCY1A1 CALD1 CCN1 TIMP1 SELENOM ADH1B VCAN CCN2 JAG1 PTN CD151 C1S COL18A1 CCL2 COL14A1 IFITM3 ACTG2 PLAC9 COL4A1 FILIP1L PPP1R14A TPM4 THY1 MAP1B MGP PRSS23 TPPP3

Column: 42003_2024_6478_MOESM3_ESM.xlsx-S2_DGE_FC_cluster_vs_rest-25
Genes (92): LAYN IL7R BTG1 RHOH RPS19 LIMD2 HLA-A BIRC3 TIGIT SKAP1 CD3E RAB9A RPS3 LTB DNPH1 CLIC1 GBP2 BBLN IL2RG SAMSN1 ARID5B RPSA UCP2 LAT IKZF2 GMFG CARD16 PFN1 PHLDA1 SPOCK2 TNFRSF18 S100A4 TENT5C ICA1 ARHGDIB RAC2 IL10RA FOXP3 CORO1B GATA3 ACAP1 CD4 LAIR2 CD2 ICOS PLP2 PMCH CTSC PTTG1 CTLA4 STK17B CYTIP CD3D CREM EVI2A EEF1D CD7 CD27 RGS1 TNFRSF9 TNFRSF4 CCDC167 PHTF2 ISG20 TBC1D4 BTG3 NIBAN1 RHOF B2M IL32 NSD3 DUSP4 CYFIP2 IL2RA CD52 CORO1A MAGEH1 CLEC2D CDKN1B CKLF UGP2 CXCR6 NCOR2 PRDM1 BATF IL2RB PTPRC PMAIP1 FANK1 RTKN2 CD44 ICAM3

Column: 42003_2024_6478_MOESM3_ESM.xlsx-S2_DGE_FC_cluster_vs_rest-19
Genes (97): MPC2 NNMT ATP1B1 CYB5A PDZK1 ACAA2 ATP5MC3 DECR1 CD24 HMGN3 CRYZ TMEM176B CCND1 NDRG1 UBR4 C19orf33 CRYAB IFI27 C12orf75 LACTB2 TNFSF10 SPATS2L SERPINA1 SPINT2 AKR1C3 EGLN3 OCIAD2 NAT8 COXFA4L2 AKAP12 SMPDL3A PGAM1 ECH1 UQCRQ TPM1 ATOX1 RETREG1 SLC22A2 PLIN2 ACSM2A BKGD PDLIM1 SAA1 CLU HLA-G CUBN GADD45A PRELID1 TXN ENO1 BBOX1 VCAM1 LRP2 NEFL CXCL14 DCDC2 TCEAL9 TMEM176A HSPD1 MIF SLC17A3 MDK ANXA4 BNIP3 PLEKHA5 CYSTM1 FHL1 CISD1 GAPDH VDAC1 FABP7 PKM ZBTB20 HSPA1B CHCHD10 CP HSPB8 KRT8 CCL2 GC COX7B MGST1 PGRMC1 NDUFC1 SLC3A1 CDH6 SOD2 UBD GAL3ST1 SLC13A1 ENPEP ATP5MC1 LDHA ACSM2B SLC5A12 GSTA1 CLTRN

Column: 42003_2024_6478_MOESM3_ESM.xlsx-S2_DGE_FC_cluster_vs_rest-2
Genes (100): MAOA PDZK1IP1 LDHB PEPD PAH DNPH1 GSTA2 AKR1C3 AZGP1 MDH1 GLYAT MIOX ASS1 HAO2 PCK1 RBP5 PEBP1 RIDA SMIM24 LGALS2 UGT2B7 SAT2 ACMSD PTGR1 GATM MT1X KHK GRHPR SUCLG1 BDH2 ALDOB GLYATL1 CXCL14 SHMT1 ALDH2 GSTA1 RAB11FIP3 PCK2 ACY3 FABP1 DCXR TST CRYL1 QDPR BHMT AK4 GPX3 MT1E ACSM2B PCBD1 ACAT1 HPD MT1H NAT8 ETFB HIBCH DPYS AKR1A1 GCSH APOM LAMTOR5 CRYAB AKR7A3 PCSK1N QPRT ACADM MT1G DPEP1 ADI1 AGXT2 ACAA2 ACAA1 DDC BKGD ECHS1 GGACT FBP1 ECH1 MGST1 PRAP1 FXYD2 NQO2 ALB MSRA CYB5A MT1F OCIAD2 SLC22A6 SLC3A1 TMEM176A CMBL PDZK1 RBP4 CLTRN TXN SPP1 DHRS4L2 BBOX1 PRODH2 ALDH6A1

Column: 42003_2024_6478_MOESM3_ESM.xlsx-S2_DGE_FC_cluster_vs_rest-17
Genes (100): BBOX1 SPP1 MPC2 GSTA2 PRODH2 ACOT13 PPP1R16A KHK GLYATL1 PDZK1IP1 GATM AK4 AKR1A1 CUBN DDC BKGD SLC25A5 QPRT MSRA CMBL HAO2 ACAT1 DNPH1 RIDA MGST1 ADI1 LDHB SLC22A6 ETFB ALB RBP5 MT1E PDZK1 QDPR CXCL14 ECHS1 AKR7A3 ACSM2A SIGIRR TXN MT-CYB APOM MT1H FTL PCBD1 GLYAT DPYS DCXR CLTRN GCSH PCSK1N NAT8 SLC22A8 GPX3 S100A1 GSTA1 PRAP1 NQO2 SAT2 SLC7A8 OCIAD2 SLC7A7 ISOC2 BHMT UGT2B7 BDH2 MAOA PEBP1 LGALS2 ALDOB SUCLG1 UQCRQ SMIM24 MT1X MDH1 LAMTOR5 ANPEP FXYD2 MT1F FBP1 MIOX GRHPR RAB11FIP3 ASS1 MT1G ACAA1 DPEP1 PEPD HPD ALDH6A1 CRYL1 RBP4 FABP1 TMEM176A CRYAB DHRS4L2 ACSM2B PCK1 SLC13A3 CYB5A

Column: 42003_2024_6478_MOESM3_ESM.xlsx-S2_DGE_FC_cluster_vs_rest-35
Genes (98): EMP2 UACA IFITM2 DDIT4 DLC1 TM4SF18 EPAS1 IFI27 ID1 RGCC PTPRB VAMP5 SEC14L1 FAM167B CD34 FXYD6 NHERF2 CAVIN2 ENG GNG11 TIMP3 RAMP3 ICAM2 ESAM IFITM3 RHOB TXNIP NPDC1 PLVAP CD59 CD9 SPTBN1 SGK1 PLPP3 NCOA7 RNASE1 ESM1 TNFSF10 TM4SF1 ID3 RDX CNN3 TMEM88 PLPP1 NLRP6 DNASE1L3 HLA-DRB5 EMCN FCN3 PMP22 TCIM ARHGAP29 RAMP2 TEK TMEM204 CCL2 JUN CEACAM1 TGFBR2 MT2A LMO2 NOSTRIN LIMCH1 HLA-E BST2 A2M ECSCR EHD4 KLF2 RBP7 SLCO2A1 CRIP2 MGP CRHBP IGFBP4 PLAT FLT1 MT1M MEIS2 KDR GIMAP7 LIFR PODXL IGFBP5 GSN HYAL2 AKAP12 HES1 LRRC32 EVI5L SH3BP5 APP CA4 IL6ST EGFL7 ADGRF5 LIMS2 PBX1

Column: 42003_2024_6478_MOESM3_ESM.xlsx-S2_DGE_FC_cluster_vs_rest-38
Genes (97): CLDN3 CD24 IGFBP2 GADD45B ADIRF PEBP1 PTGDS MT-CO1 MMP7 KRT8 ID1 VMP1 H1-0 TCIM KRT18 LAPTM4A ZFP36L1 GSTP1 PERP MT1X MT2A MT1M CXCL14 CD151 PIGR CLDN4 MT-CO3 RBP4 LEPROT KRT7 CEBPD RARRES2 BCAM IER2 PCP4 SPINT2 JUN SLPI EMX2 ARHGAP24 TPM1 GDF15 RHOB TNFRSF12A ACSM2A EPCAM RASD1 SPX EGR1 FXYD2 S100A6 MT-ND6 DMKN DEFB1 ZBTB20 SOX4 KLF6 MT1E CCN2 FOS H1-2 S100A1 WFDC2 MT1F TCEAL9 S100A13 S100A10 AIF1L S100A14 KRT19 MT-ND4L CRYAB CCN1 MAL ID4 ATF3 SERPINA1 CLU TACSTD2 TSPAN1 BEX2 ITM2B PAX8 NUPR1 AKR1C1 ATP1B1 ITGB8 MT-ND4 DSTN TNFSF10 RETREG1 HCFC1R1 BEX3 VCAM1 ELF3 CCL2 CYSTM1

Column: 42003_2024_6478_MOESM3_ESM.xlsx-S2_DGE_FC_cluster_vs_rest-34
Genes (96): MRPL33 GSTP1 MGST3 MTURN CAPS BEX3 MUC1 KRT7 WFDC2 BCAM COBLL1 S100A13 BEX2 GSTM3 S100A11 PAPPA2 TMEM59 CTSD SCNN1A DSTN CLU CYSTM1 MRPS6 DMKN TNFRSF12A MMP7 CLDN3 IGFBP6 FIBIN ADIRF ITM2C SOD3 UMOD JUP CD59 CA12 SFRP1 APP CXCL14 SLC12A1 ITM2B CAMK2N1 SPINT2 GDF15 CD9 SOX4 SLPI RASD1 MAL TCIM AIF1L ARHGAP24 LGALS3 CLDN4 KCNJ1 KRT8 S100A10 CLDN10 ATP1B1 S100A2 KRT18 FXYD2 MGLL ATP1A1 FXYD3 MT1E EPCAM S100A14 S100A6 CD24 TSPAN1 PPDPF PERP CLDN7 PLAU APLP2 DEFB1 CDH16 KRT19 SPP1 KCNJ16 TPM1 CKB TACSTD2 CCL2 EFHD1 ANXA2 PCSK1N ATP6V0E1 POU3F3 ELF3 SDC4 KNG1 PTTG1IP TSPAN8 CA4

Column: 42003_2024_6478_MOESM3_ESM.xlsx-S2_DGE_FC_cluster_vs_rest-7
Genes (93): AQP1 ITGA8 HLA-DRB5 IGFBP4 SYNE1 SLCO2A1 FXYD6 CNN3 PBX1 CAVIN2 TIMP3 EPAS1 FLT1 HLA-E ENG NHERF2 TMEM204 IL33R IFITM2 LIFR ID3 IFI6 SLC14A1 EMCN ID2 SPTBN1 PTPRB KLF2 LIMCH1 GIMAP7 TNFSF10 ID1 HES1 CMTM8 KDR APP LDB2 NOSTRIN ICAM2 HYAL2 MYO1C IFI27 TXNIP MT2A ARRDC2 NTN4 IFITM3 GIMAP4 EHD3 TGFBR2 SPARC CD9 GAS6 IL6ST CCND1 PLPP3 TSPAN7 CRHBP EFNB1 PPFIBP1 PODXL TCIM EGFL7 MGP SGK1 JUN BST2 IL13RA2 SEC14L1 TM4SF1 MT1M IGFBP5 CRIP2 GNG11 RAMP3 SELENOM SYNE2 SOST RNASE1 GJA5 EVI5L PLPP1 RAMP2 ETS2 MEIS2 VAMP5 COX7A1 RHOB FCN3 NPDC1 SH3BP5 ADGRF5 PLAT

Column: 42003_2024_6478_MOESM3_ESM.xlsx-S2_DGE_FC_cluster_vs_rest-5
Genes (97): TMEM213 TNFRSF12A SCIN MAL PAPPA MT-CO1 ITM2C MRPL33 KRT8 TSPAN1 ARG2 MMP7 CA2 GATA3 HSD11B2 CLDN3 ATP1B1 AQP3 STC1 CLDN4 SLPI MAFF MT-CYB AIF1L TSC22D1 CALB1 ASAH1 HS6ST1 RTN4 CDH1 CLU BCAM MT-ND4 GSTM3 KRT18 MT-ND5 EMX1 FXYD3 MNS1 CTSH HMGCS2 PTGR1 NDRG1 ID1 AQP2 S100A6 CDH16 CD24 S100A11 MAL2 RALBP1 COBLL1 MGST3 FOLR1 WFDC2 SELENOM ELF3 FXYD4 RTN3 SMIM22 CYSTM1 CD9 GDF15 EPCAM PIGR COXFA4 WSB1 COXFA4L3 MT-CO2 PLLP COA3 ST6GAL1 KCNJ1 S100A13 TCEAL9 CAMK2N1 DEFB1 KRT19 MT-ND1 PCSK1N ATF3 CA12 S100A2 IER2 MUC1 TACSTD2 SPINT2 DMKN BTG2 FAM3B SMIM5 FOS MT-CO3 CLDN7 RASD1 ARL4D BEX3
